Paper: PMC4107986
Source: Rummagene, which extracts columns of genes from supplementary tables. Genes are given as human symbols even where the study used another organism, and not in the table's order.

Column: v2.xml-Table_1-Enzyme
Genes (7): PRMT7, PRMT3, PRMT8, PRMT2, PRMT9, PRMT1, PRMT6
